Paper: PMC3397192
Gene lists read by software from the paper's tables and supplementary files (Rummagene). Names were converted to human gene symbols, whatever the organism studied; row order is not kept.

Column: v1.xml-Table_1a-Gene_or_Locus
Genes (18): DHCR7, SETBP1, NSD1, SUCLA2, MEF2C, DCX, ATP7A, SPTAN1, KCNJ11, SLC25A22, ARFGEF2, STXBP1, FLNA, TUBA1A, CDKL5, MT-ATP6, NF1, MYH3
